Paper: PMC13507625 (part 2 of 2)
Source: Rummagene, which extracts columns of genes from supplementary tables. Genes are given as human symbols even where the study used another organism, and not in the table's order.

Column: ART-78-1961-s001.pdf-122-TMEM33
Genes (60): ZNF254, SORL1, INPP5D, SPACA6, MAP3K12, ARRB2, CREG1, HAVCR2, CDK4, ZNF629, PDCD4, CPEB4, DNAJC4, CORO1C, GSN, DDX60, ST8SIA4, STAT1, TTC9C, EEF2, TIMP2, EIF4G1, S1PR3, ANKAR, CDC40, DBI, GPR42, ZC3H8, NUMB, MIMS2, CCDC51, ETFB, RHOG, OSGEPL1, PRXL2B, ZC2HC1A, XBP1, MALSU1, SLC16A7, CLEC2D, SMC2, CFLAR, RASA4, CC2D2A, CCNB2, ABRACL, TSPAN17, ACER3, ZNF121, IGF2BP3, CD164, BAZ1A, ORAI1, RRBP1, VDR, SLAMF8, FOXO1, NUCB2, TXNIP, MERTK

Column: ART-78-1961-s001.pdf-123-ZNF433-AS1
Genes (60): WDR70, SCAI, MTF1, ELANE, DNAJC25, TUBGCP5, WNT11, HTRA4, NLRP1, RTP4, HCFC1R1, MCM5, RYR1, TNRC6B, BTG3, SRP19, PNOC, APEX1, RNF166, TMEM165, EDNRB, TRIM21, FLT3, MIIP, ITPKB, PSMD6, ACAP2, JAML, EIF3E, UBAP1, OXER1, TLR2, VRK2, HDAC4, ATP5F1B, RPS6KC1, PTGDR2, PSMD14, TCEAL4, APOO, ZFHX3, SLC25A37, RAB8B, DNAJC15, NSMF, MATCAP1, ARHGDIA, NME3, TIGD1, SASS6, GKAP1, WARS1, CLEC1A, RPL26, HIVEP2, DELE1, ME1, ZNF26, YPEL3, ARRDC2

Column: ART-78-1961-s001.pdf-124-CRYBG1
Genes (62): NKTR, PTGS1, GIMAP7, L3MBTL1, SLC17A9, PYM1, TLE1, ENSA, MARCHF5, WDR26, MYO1G, GUK1, TYSND1, ACOT13, GOLPH3, SLC24A4, MGST3, PTPRM, RSAD2, NCAPD3, H1-10, LDLRAD3, FH, TRMO, IL10, RNF24, SCN1B, RAB11A, GARS1, XCR1, SYT11, RPL34, RFX3, CD200R1, PIK3CD, ANKS3, BBS4, HIPK2, TEX2, RBM47, CDK5R1, EEF1B2, MT1X, MCEMP1, EDEM2, TOR1AIP1, MLXIPL, DDX28, SGF29, PRKCH, CASP5, GSDMD, PLAA, MEF2C, PEBP1, NFE2L1, SAMSN1, LRP8, CRLS1, DIS3L, TUBG2, ITFG2

Column: ART-78-1961-s001.pdf-125-TMEM220
Genes (63): CAPZB, REV1, KLHDC2, SORBS3, RPS27A, SLC25A10, ABCB7, UBTD1, POLA1, UBE2L6, RRAS, ITGB3, ROBO3, SPRED2, LAMC1, SCAND1, NDUFB8, TNFRSF8, CACUL1, STK11, GATM, ZDHHC7, ASB13, OSTM1, CTNNA1, CIBAR1, RP2, RBMS3, LSM11, DDX60L, C8orf76, ZNF609, MRI1, PRF1, COL18A1, SDC3, CDK5RAP2, PSMB3, EIF4A3, KIZ, PGS1, POLR1E, PDIA3, TTL, ZXDC, RUNX1, RPS12, TEPSIN, MKI67, TREML1, COLEC12, ENPP4, RNF10, POPDC2, EIPR1, TARS3, NAMPT, ARHGEF10L, EID2, SAP25, USP6NL, PYROXD2, ADAR

Column: ART-78-1961-s001.pdf-126-HBB
Genes (57): SP140, TDRD6, TIMP4, ROMO1, RMI2, MACROH2A1, FAM135A, RPLP2, RPLP1, HBA2, HOXB4, RCBTB2, APOLD1, ZNF689, APOBEC3C, MARCO, H1-3, CCL4, SEM1, ACACA, C1GALT1C1, FBXO38, MED8, ABLIM3, SELL, UBASH3B, CABIN1, SCARB2, CD274, EPAS1, MAP1LC3B, PTGFR, FAM43A, ANOS1, SPINT2, KIAA0513, SLC16A5, IPO5, SAMD9, HBA1, IL7, RSL1D1, LIMS1, CDKN2A, SEMA7A, AIRIM, IQCK, ACOT2, PSMG1, FLT1, SMC5, NPHP4, PLBD1, HNRNPLL, ZNF33A, MAFF, NDUFS6

Column: ART-78-1961-s001.pdf-127-UBA1
Genes (63): ZNF548, EPDR1, MLX, CA5B, GPR162, PLA2G4B, ZNF182, SLC2A1, P2RY12, PGAP3, CALHM6, ZBTB18, TGIF2-RAB5IF, GAR1, ERCC6, TIMM23, RABGAP1L, TBC1D14, MXD4, KCTD15, KCNK6, UBQLN1, SDR39U1, POP5, SEPHS2, XRCC1, CD47, COX7B, NUDT3, CAMKK2, ACOT8, MTR, DTL, SPATA6, NIBAN2, STX4, PFKFB3, HNRNPM, DDB2, ZNF555, RIN1, GTF3C6, CBX4, SIPA1L2, MYL9, JMJD8, RRAGB, SRGAP2, CLN3, FBXW7, PRPS2, SZRD1, FAM174A, EMILIN1, MTX2, MIB1, FGD6, SMIM3, PSMA1, CAPRIN2, TRIM44, NANS, CCL2

Column: ART-78-1961-s001.pdf-128-ENSG0000028
Genes (60): RPS9, DHX9, LRRC8C, OR2I1, TMEM223, TANC2, GSE1, OXSR1, ACSS1, RLN3, MPZL3, STAU1, GRIN3A, CD300C, ADRM1, HSPBAP1, RPGR, CHIC2, VOPP1, NPIPB3, PSMB9, QRFP, PEAK3, TSPAN3, RAB1B, MPDU1, ATM, PLEKHM1, EHHADH, BUD31, DPP3, CRAT, DHFR, EGR2, PML, MUC1, EIF4B, TRIM22, SSB, ZDHHC5, SNX20, BORCS7, AP1S2, TAF6L, TRIB1, SOX12, TAF1D, TACO1, NOP53, PSMA5, RANBP9, DDX18, RHEB, RNF34, SIRPA, ACLY, GMNN, TNFAIP6, RPS28, APOL3

Column: ART-78-1961-s001.pdf-129-HTR1F
Genes (60): NRDE2, IDI1, NDE1, TOB1, THOC1, RPS24, GGA3, TRMT10A, SLC2A11, BAK1, NEK1, ATAD5, TFRC, PHF20, GABPB1, DNAJC3, TRERF1, DHRS12, GALK2, CNNM3, VTI1B, UFD1, MAK, PPA1, MOV10, LMO7, UBA6, URI1, CBR1, ANXA5, GLIPR2, EPHA1, USP38, EMP1, NOXA1, THUMPD1, WDR17, TSPO, RASA2, CISD1, PITPNC1, UPB1, COPA, COXFA4L3, HDAC7, LSP1, SERINC5, TRIP12, SPEF2, ACTR5, CMAS, CLEC12B, PTGIR, RPL10, EPG5, MAN1A1, MACROH2A2, ADGRG5, PSME2, GAPT

Column: ART-78-1961-s001.pdf-130-SIK2
Genes (58): IFI6, ARMCX1, FAM193B, C1orf122, TRA2B, ST6GALNAC2, EFCAB13, PLD3, ZNF576, PAXBP1, CCL3, SLCO3A1, CENATAC, SLC25A38, PPCDC, HNRNPC, C1QTNF3, ANKRD36C, RPL32, RBMX, DNASE2, CRY1, PSPC1, ZBTB16, NFAT5, QPRT, CCT5, POLDIP3, TPRN, NSMCE1, ZNF296, MED16, PLAGL1, CCNJ, RASA4B, ANGEL1, TRIM7, CEP128, ATP11B, SLC5A3, SLC9A9, NR2F6, PABPC1, GPRIN3, ISG20, CHUK, TMEM60, ZNF764, ERH, UBE2H, PTPA, ZNF467, PBRM1, SFMBT1, PGP, FRY, RPL26L1, TSSC4

Column: ART-78-1961-s001.pdf-131-ADARB1
Genes (57): GRTP1, COMMD5, VPS26A, NUAK2, TFG, RGS2, CD300A, SF3A1, SPRED1, IPO9, EFNB1, TTC21A, SMOX, TDP1, GLT1D1, CHST13, ATF6, RPS23, SAT1, SLC4A5, CAVIN3, PUS3, NBPF10, PTGR1, MAPK1IP1L, CD69, EEF1A1, DPH7, CH25H, ETFA, CYB5R5, TNIP1, PLA2G4A, MTPN, HYI, MINPP1, PSMC1, CHST7, PSMB5, CERS6, TTC9, GAS7, TOB2, DERL1, RPL30, CYBA, MRPL28, NF1, TRIM14, ATP5F1C, DGKG, MFF, DYRK1B, TTC31, FFAR2, CD151, SLC39A11

Column: ART-78-1961-s001.pdf-132-HSD17B8
Genes (64): PLAAT4, TTLL4, BROX, ACVRL1, RRN3, HSPA5, ZNF600, EZH1, CTDP1, PHKG2, SLC35D2, CLPB, SLC35F6, CD40, COX20, MIS18BP1, HMGCS1, TMED9, SFN, SLC25A29, PIGW, INO80B, HAUS5, ANXA8, APOL6, SNUPN, ANKH, LPIN2, PPP1R3E, RBP7, LGALS2, TRIM69, ZDHHC18, CD1E, NACA2, FUBP1, CDC20, FGFBP2, ZNF385A, COG1, AKNA, ARHGAP22, RTCA, ING5, SARAF, MED28, ASB1, PDZD11, KHDC4, S100B, SUPT5H, SCCPDH, HDGFL3, IFIT1, FBXL16, MRPL13, ACACB, SPATS2L, SC5D, STIM2, ARF6, TPM3, CBX3, EXOSC3

Column: ART-78-1961-s001.pdf-133-GNS
Genes (61): ZYX, CD302, SLC35B1, HAMP, APIP, GP1BB, LARP1B, FHL3, SERPINF1, NUCB1, SIGLEC11, FXN, ZNF207, PPP4R1, CCNI, RPS29, RTN4, MFSD11, ZNF789, FAM156B, PSTPIP2, ITM2B, STAC3, CAPS, VAMP8, CD55, KLRD1, SNTB2, F3, MRPL15, PPFIBP2, GIPC1, TENT5B, F13A1, ZNF469, ARPIN, SEPTIN11, P2RX4, NISCH, NFKB1, ITGB2, RASL10A, UBN2, PTPRO, ZDHHC12, AP1S1, XAF1, YIPF6, DNTTIP2, METTL9, IFFO1, XPC, URM1, BPGM, EGR4, FAM156A, DES, WDR1, IPPK, HK3, CMPK2

Column: ART-78-1961-s001.pdf-134-DLEU1
Genes (62): PDE8B, LYPD5, SNX9, SMCO4, POMK, BNIP2, FANCB, CPSF3, EIF4EBP1, EIF4E, CHEK2, CD59, ENC1, TBK1, GBP3, CAMK2G, PAXX, UBE2D3, HOMER1, TIMM13, PSMA6, DAPK1, RPL38, MRPL46, MSMO1, PCDH12, MTX1, CEP78, LY6E, ACTR3, RPL11, TBC1D8, VCAN, RPL13A, ZFP36L2, SIDT1, TCEA2, RFTN1, PRKAR2B, FFAR1, DOCK8, CSNK1G1, MTHFS, TNFRSF11A, RFK, GFRA2, SH3BGRL3, LAMTOR3, PAG1, OAS1, TNFRSF10A, GBP4, SEC61A1, IGFBP2, EPS8L1, ZFAND1, CNOT6L, DDX17, CCDC157, SFT2D1, S100Z, NID1

Column: ART-78-1961-s001.pdf-135-CES1
Genes (58): ROBO1, ETS2, SOCS1, PDGFC, SGMS1, SSH2, PFAS, UBE2A, ALG14, NPM3, RPL21, PLLP, METTL25, DPH3, FAM20C, PRDX1, BLOC1S6, ELMO2, SNRNP200, USP7, PLA2G2C, DESI1, ECI1, MGST1, PPM1H, NRBP2, IGF2BP2, DECR1, DDAH2, SEPTIN10, GOSR1, IFI44L, EPB41, ACSL4, YWHAZ, WIPF1, RPL23, RSU1, COQ2, EIF3L, KLC1, CCNB1IP1, C1orf74, CST3, UNC5CL, RPS3A, CAMSAP2, SHISA5, CLTA, P2RY6, KCNMB4, P4HB, CHCHD1, CCR1, PDE4DIP, SLC29A4, RAB7A, SNRPG

Column: ART-78-1961-s001.pdf-136-CYB5R2
Genes (57): RIDA, HSPB1, ACSL5, UBFD1, NKG7, STK3, ADCK1, SMUG1, NBPF15, DDX55, ITGA11, SPIDR, CLIP1, GNB1, MRE11, WBP1, SKAP2, PHOSPHO1, GNAI3, YPEL1, PPARG, BACE1, NIPSNAP3B, LPCAT2, NOL10, CEP131, ENOSF1, FSCN1, CPSF1, SIGLEC1, DOK3, FUCA1, USO1, HUWE1, NCOA3, IFIT2, FOXN2, CFAP36, EWSR1, TNFAIP3, GAREM1, SYNM, MRC1, SYTL1, ZNF519, CCL4L2, RBM15B, NOTCH2, CCDC149, OAS2, ZC3H6, ADORA3, AFF1, MX1, LRP3, NFATC3, MRPL27

Column: ART-78-1961-s001.pdf-137-ELOVL6
Genes (57): KLF6, RPL12, MAIP1, ABI1, RAI1, TBCB, MS4A3, SHC1, WDR90, GATAD1, GNAO1, MCMBP, YWHAG, UBE2S, HCFC1, OR4K2, LMTK2, PLA2G7, ZNFX1, SPHK1, CMTM5, ADHFE1, RPS13, C11orf98, ZNF33B, FAM117A, GART, SAR1A, CCNA1, ZNF3, TRMT2B, WASHC3, PLEK, ZNF703, VAPA, WBP1L, CNPY3, PDCD10, DERL2, EMILIN2, P2RY10, ACVR1B, MRPL18, SNAI3, ETS1, NCF1, LEPR, PSMC5, ANKFY1, COX6C, GRIP2, CPQ, ZNF627, ISG15, PCED1B, PABPC1L, ZIK1

Column: ART-78-1961-s001.pdf-138-LINC00662
Genes (53): MAP1LC3A, CYRIB, SHKBP1, ADAM19, CACNB1, ZZZ3, CDYL2, CHTOP, SYK, NBPF20, LETMD1, LRIG2, RASAL2, ARHGEF9, TIMM8B, ZFAND6, ZXDA, PTK7, BLMH, RPL37, ZNF280D, KLHL8, F8, IL18BP, TAF11, TOMM20, PKN3, KCNK13, ALKBH7, SLAMF1, ZP3, ABCA6, VMP1, PTCD3, RCSD1, MAOA, MTX3, RNPC3, PARP14, ATOH8, PCSK5, RPS21, DYNLT1, NBPF26, EPN2, APOBEC3A, COQ4, DEFB1, PPBP, CSF2RB, TDG, CXXC1, AFF2

Column: ART-78-1961-s001.pdf-139-ADPRH
Genes (58): PPIB, PCCA, SPIC, TLN2, NPIPB12, TBC1D17, PGCKA1, PPIP5K1, CDCP1, DGCR6L, GALNT2, TIGAR, POGK, PPARGC1A, ARK2C, OGFR, HACD1, TRAFD1, TAB2, MORN3, DGAT1, POGLUT3, CHD5, NPIPB11, KCNE1, TTI2, MOB3C, DYNC2I1, TTYH2, UBL5, RNASE4, KIAA0930, TIMP1, GPANK1, TRPV6, NDUFA8, BPNT2, AGPAT4, CYBB, MPP3, MANF, BCL2L1, XRCC3, ATP5PD, LRRN3, UBE2B, KCNH3, ALDH1A1, MRPL35, EIF2AK4, DDX10, MICALL1, RFX1, ALDH4A1, LENG1, LIMD1, SRF, CSKMT

Column: ART-78-1961-s001.pdf-140-DACH1
Genes (52): EEF2K, ITFG1, BCKDHB, CDCA5, SUGP2, CCL8, LGALS8, RPS6KA4, CD300LB, YARS1, CSTF2T, MAP2K6, PIGF, ARL4D, C2orf69, LIG1, SLFN5, MRPS10, KIAA1328, IFNGR1, INCA1, TRIM4, BBS1, ZNF83, MYL11, FARSB, SMIM30, VAV2, MYL6, FGFR1OP2, ANKRD49, PRSS21, GRAMD1A, ADAP2, ALAS2, ZNF710, KYAT3, PACSIN2, NLRC4, FURIN, RPL39, MZF1, DSC2, YWHAH, USP32, ZNF814, NDUFA9, PYCARD, RIC1, TMOD3, SLC44A2, PLEKHF1

Column: ART-78-1961-s001.pdf-141-SLITRK4
Genes (65): KLHDC1, CHORDC1, ZNF154, LTB, CSF1, DOCK10, ZNF549, MARF1, DCTN6, HEXIM1, FDPS, H1-5, NPIPA9, CXCL2, CLIC4, PSMA2, SRD5A1, DNAJC7, BRICD5, ZKSCAN8, HILPDA, GRK3, PRKCD, UBL3, GUCY1B1, OXR1, SCYL1, SLC75A1, OLFM1, ANKRD40CL, H2BC12, C11orf21, MRNIP, NSUN6, ZNF518A, PGLS, RAB20, ENTPD6, SDHA, GIMAP6, TOR1A, RNF216, DYNLL1, SNX27, GALC, GNG11, MOB4, MKNK2, DCAF1, KPNA5, CLEC4A, USP48, RASD1, UQCC4, ZNRF2, LCK, CDC73, PMP22, CCDC47, IMPACT, CLEC10A, IL1RN, TNFAIP2, ALDOA, ATP6V0A1

Column: ART-78-1961-s001.pdf-142-LYPD2
Genes (58): DDX39A, RGS3, CEP83, GIGYF1, ATP6V1B2, NPDC1, SLC27A1, AAMDC, SASH1, ELL2, ZNF7, CD2AP, PTGER2, ZNF117, EIF4A2, ARPC4, MAGIX, CELF1, TMEM140, TRIP4, DLGAP4, PRKCA, ZDHHC8, SPNS1, SMIM35, MPV17L, DEF6, HMGN3, NHSL1, STAT2, SEPTIN4, MAP3K7, TMEM134, ZNF626, OLFML2B, UPF3B, SPTY2D1, B3GALT4, ISOC2, PRAM1, DALRD3, BCL3, E2F4, QSOX2, COMMD7, ARMH1, TOP1MT, DPYD, VPS13C, MAPRE1, SYNCRIP, NCKAP1L, VCP, BCCIP, CCDC66, TMEM175, PRR13, TM4SF19

Column: ART-78-1961-s001.pdf-143-TMEM229B
Genes (50): EXOC6, BCL6, TXNDC17, SETD9, PHACTR2, HIGD1A, EDARADD, CALCOCO1, PABPC4, ZNF577, MRTO4, AIFM1, FSIP1, COX5B, TUBB, PPP4R2, SUMO1, GRAMD2B, LIN9, NEURL2, ARL11, HMGN1, FN3KRP, TOR4A, MMP19, APBB1IP, AMZ1, MYH11, SLC6A6, GNG5, UNC13D, NIT2, ZNF584, RPS15A, IFT172, SIGLEC9, RPL35A, NPIPA1, SULT1B1, TNS3, HOXA5, H3-3B, RAB11FIP1, SH3PXD2A, HAUS8, THRB, RPS27, CFAP410, ACAT1, E2F3

Column: ART-78-1961-s001.pdf-144-CFAP44
Genes (56): PTCH2, APTX, C17orf75, ESRRA, MGAT4A, PLIN5, ENOX2, ZNF337, SPDYA, PHF1, NFYC, COPS5, ERO1B, DYNLT5, FANCL, PEF1, GATB, VAT1, VBP1, TRIP10, MND1, APOBEC3G, SLC25A1, KLHL5, RPS2, HSD17B10, CCDC28B, PLEKHF2, CCDC7, EIF4G3, CETP, CTNNBL1, LRPPRC, PIP5K1B, NDUFAF1, TLDC2, CRIM1, IFI44, TUBA1C, RHOF, ACBD6, H2BC26, SRA1, TRIT1, PSME3IP1, AMMECR1, UVSSA, NRBP1, SEC22B, TPBG, FARSA, SLC27A5, C4BPB, HSPA6, CTTNBP2, NAT1

Column: ART-78-1961-s001.pdf-145-TGFBR1
Genes (51): PPP2R1B, LIMK1, ARL1, MILR1, CDK1, SNX2, MRPL16, ZNF224, YKT6, DPP9, NEIL1, UBE2N, LYSMD1, TXLNA, PLPP3, UCN, ATP1A1, NOA1, SURF4, CXCL9, TM6SF1, PRKAG3, EID2B, IMMP2L, SLC35G6, TBC1D1, CCDC85C, ANKRD44, CYCS, SPTB, DNAJC5, PRR29, MPHOSPH9, PDLIM7, JOSD2, BAD, IL17RA, ACVR2A, ENTPD1, PSMB10, WSB2, EPHB6, SEMA3C, PPP1CB, ATP6V0E1, NAT9, DBR1, CREBZF, PDE2A, RBX1, NPIPA7

Column: ART-78-1961-s001.pdf-146-DDX46
Genes (60): ARHGAP4, COP1, TRIM58, LSM4, NUBPL, ATG2B, MAP3K1, GRAMD4, SEPTIN9, XPA, ANKRD36, ACTG1, NMRK1, ZNG1B, IGF1R, ZSWIM8, RIGI, SH3RF3, ZNF574, AMY2B, NFKBIZ, MR1, TRIM6-TRIM34, ACSS2, SHOC2, CAP1, CEP57, DPP7, TOMM40L, SHC3, PDXP, CDKN2C, HEG1, FAM114A1, S100A4, FAR1, PSMD2, TMEM208, GPX7, CNOT9, APOBEC3F, NLK, REEP4, AIFM2, ARMC8, ACP3, ZNF431, SLC37A4, POLD2, FES, SH2B3, SLC36A1, DUSP22, MVD, MUTYH, ZNF700, ZNF410, MMP8, CCNK, KMT5C

Column: ART-78-1961-s001.pdf-147-RWDD4
Genes (57): GLYR1, SPATC1L, CFAP97, EIF1AD, DGKD, CADM4, CCDC30, OVCA2, TBC1D4, ZCCHC3, ULBP2, MBTD1, RAD51B, KLF13, ENDOV, H1-4, DLC1, RPS17, ABHD2, MTERF4, UBXN11, ARPC5, RPS14, MAGEH1, SAYSD1, TUBB2B, CCDC86, TPRKB, ANKRD40, ZFP28, BORCS8, KIAA1143, SRSF12, BZW1, EXOG, ECHDC3, SSTR2, HTRA1, PIK3C3, NCKIPSD, MYO10, LASP1NB, TRAF3IP2, MRPS28, GPR157, MPIG6B, SYN3, SHFL, UBE3D, ANXA8L1, TLN1, INO80E, C11orf71, NDUFS3, IL1B, CMC2, DUSP28

Column: ART-78-1961-s001.pdf-148-MAGI3
Genes (52): CENPA, HOXB2, MGAT2, PRKDC, HMGN5, LCP1, ZC3H3, KDM5C, DNER, PFKFB2, HEXA, INPP5A, PRLR, EREG, ANKRD34A, TPCN2, APOE, P2RY8, RPL9, LIPT1, HPR, PMVK, HELZ2, ATP5MF, INTS10, TOM1L2, MAPK6, RAB2A, CXCL8, NDUFB5, HNRNPH1, KCNG2, IL12RB1, TXNRD1, HSD17B11, GCH1, TLR8, ZNF652, SDF2, CALR, ABTB3, CMTM3, NBPF12, ANKRA2, ANP32E, DHX57, RPS6, VMA12, AZIN1, PATL1, ALDH2, CAPN7

Column: ART-78-1961-s001.pdf-149-CACNB4
Genes (54): GTF2E2, ALDH9A1, PSMB6, KDM1A, SCUBE3, ZGPAT, HPS5, METTL21A, PLSCR4, SFPQ, GTF2H2, ZNF169, EFNA2, FAM13A, RHOA, SLC12A4, MEPCE, ECI2, DDX51, CLSTN3, MMRN1, RBBP7, DTWD1, MBP, MAS1, TCF7L2, IL6, CLN6, NUP107, HCK, PPFIA4, SEC61G, KLF9, SNRNP35, AAAS, LRRC75A, BCR, MAP3K8, GPRC5A, LACTB, STING1, RAP2A, ZDHHC9, FGFR1, FANCM, TENM1, SMAP1, DPEP3, NECAB3, SLAMF6, PHLDA2, ANKZF1, ATP10A, LRRTM4

Column: ART-78-1961-s001.pdf-150-SCNM1
Genes (57): SLC40A1, SLC25A28, TSEN15, ZBTB1, NTSR1, SIVA1, AGAP4, DDOST, FBRSL1, RCC1L, AMPD2, TNNI2, MRPS18C, SLC16A6, TMCC3, ADGRV1, COL8A2, EIF2S1, CLPP, TMSB10, BCAS1, LASP1, KLF11, LSM1, TTF1, GSTP1, ACTR6, ZKSCAN2, MBNL2, IKBKE, PI4K2B, NRIP1, ZNF24, GTPBP1, MLST8, CD86, TNFRSF10D, TDRD7, ATOX1, CCS, PTP4A1, DDX54, CYP7B1, RNASET2, P2RY8, ZXDB, RIOX2, ATF7, PEA15, TLR1, CPEB2, SACK1H, ST14, CCDC88B, RND1, QSOX1, NCALD

Column: ART-78-1961-s001.pdf-151-BRD9
Genes (56): ATP5MK, ZNF529, ZNF302, RPL13, KEAP1, TOGARAM2, CRYBG3, ABCB8, RFX7, CDK14, B4GALT4, ANKMY1, ZNF589, PIN4, EIF2S3, SPIB, ANAPC1, DDA1, C22orf39, CCR3, SLC25A43, NBPF19, ESYT1, ICAM1, SLC35E2B, CFAP119, CTR9, TMUB1, PNMA3, NUP58, KHK, CC2D1A, PLPPR2, MAGEF1, CCAR2, TMEM126A, AP3B1, CPEB3, ABHD17C, SYTL2, ZNF398, RPE, PEAR1, SLC2A3, KYNU, ZNF606, NFIA, PRDM15, SCUBE1, FUZ, COX6A1, JAK2, ADORA2B, CD226, TUBGCP6, PABPC3

Column: ART-78-1961-s001.pdf-152-ENSG0000029
Genes (57): NDUFS1, RPS18, UBE2Z, ZC3H18, FBF1, CANT1, SP110, MICU1, SYT2, TAF4B, TTC14, MPHOSPH10, RO60, KATNBL1, UBIAD1, ZNF10, CCDC186, SSBP1, ACAD11, CIP2A, ST3GAL2, UBALD2, PCGF3, RAD51AP1, MICU2, RPL23A, PHETA1, TRPM2, RBL2, NR3C2, RPL4, ORC6, SIRPB1, STXBP1, CCDC97, UNC13B, SDHAF2, TREM1, HMG20B, GXYLT2, TMEM217, DIPK2A, PRICKLE4, TUBB2A, FOLR2, BCL10, SEPSECS, TBL2, LRRC8B, NXT1, C1orf56, FAN1, CPT1A, ZBTB22, TNNT1, VASH1, UBE2G2

Column: ART-78-1961-s001.pdf-153-ZNF236
Genes (53): NUDT5, UNC45A, TRAPPC1, F2RL2, ACTN4, RPL15, CPD, HNRNPU, HHEX, SHF, DTNBP1, MTCL2, TASOR, PCMTD1, COA3, ACSM5, NEMP2, PSMD7, RTTN, FAM8A1, CHD6, TANK, SERTAD3, TMEM39A, NCDN, SLA, SDE2, SLMAP, KAT6B, PARM1, MACIR, PARP8, PRORP, SORCS2, CCT6B, N4BP1, CD160, ITGA4, SASH3, TBC1D24, LDLRAP1, TRPM3, CHCHD10, COX15, FIBP, ZNF444, COL4A2, NCOA6, AP3D1, TP73, COX17, PRKACB, ZNF138

Column: ART-78-1961-s001.pdf-154-CLEC2B
Genes (61): STX12, TM2D2, SLC31A1, UPF2, TWF2, SPNS3, CTSK, ZFAND5, COMTD1, AHNAK, DIAPH3, SPATA31H1, ZBTB44, FANCA, CD72, GOLGA6L9, CEP55, MBD5, COPRS, P2RY2, RPL5, RAVER2, SYT17, CFAP73, LDLRAD4, SMIM19, RPL29, DNASE1L3, SEPHS1, SUSD3, CSF1R, CEBPB, SERPINB2, C3, SNX17, MAPKAPK5, PARP16, VAV1, NECTIN1, ZNF43, CASTOR1, JRK, ZNF695, THBD, KDELR3, RUMY1, SERPINI2, TIMM9, MTHFR, UGP2, SUN1, TMEM236, FEZ1, RASL11A, DUSP5, PSMD12, OSTF1, ZC3H10, NUGGC, FPGS, E2F2

Column: ART-78-1961-s001.pdf-155-FAM217B
Genes (59): CPVL, GPD1L, SH2D3C, RSRP1, COQ10A, BCL2L12, TSSK3, GPR68, CCDC57, YES1, ZNG1C, BDP1, SRRT, TUBB3, SNF8, BBS2, SRSF6, SPCS2, PPIL1, NET1, SPA17, SPMIP1, GOLGA8J, ZNF256, FIZ1, H2AC18, DAZAP1, DCUN1D1, LMAN2, AGAP3, HNRNPA3, SLC25A13, CARD9, DMXL2, LCOR, TMCC1, CLEC4G, NOP16, GLRX, NPIPB5, SHPRH, RBBP8, SNX33, LAPTM4A, C10orf105, HYPK, NUP133, MALT1, PHTF1, ITGB1BP1, CKAP4, RPS27L, TOP6BL, MGAM, BET1, RAD1, SLC23A2, NCBP3, DPYS

Column: ART-78-1961-s001.pdf-156-ENSG0000028
Genes (58): ZNF862, EVC, TMEM39B, TP53BP1, ROGDI, VPS33B, NPRL2, GIMAP4, LTBP1, PRDX5, IFNAR2, CDAN1, NAE1, HPS4, RIC8A, CYP19A1, C6orf120, SCO1, TENM4, DENND6B, ZBTB33, CFH, KIAA1958, ZKSCAN1, GOLGA6L4, STX1A, COPE, THRA, REPS2, MPV17, MAP4K2, CHKB, KANSL3, RNF26, IL19, GRAMD1C, ZNF740, SPOCK3, MSR1, SUSD1, RNF130, MFAP1, PRKAA1, NPIPA2, NRGN, BMERB1, DNAJB13, IP6K2, ANAPC5, SLC71A1, ZNF205, ZNF85, G3BP1, RPL10A, SMARCC1, ZNF641, C11orf96, SRRM2

Column: ART-78-1961-s001.pdf-157-CLDND2
Genes (58): ZNF823, C9orf72, VDAC2, INTS13, SEC16B, COX19, OCEL1, SATB1, ADGRE1, SGTA, SERPINB9, CDKN1C, BTNL8, PIGG, BIN3, TMBIM1, CCNH, TTPAL, MPZL2, AP3B2, PCYT1A, PIGZ, IL2RB, SLC37A1, TBC1D2, TMEM116, PCED1A, NDRG1, UNC119, PELI2, TOPBP1, GOLGA8N, PRKAG2, TRIM5, GGACT, NSUN4, RAB40C, SUV39H1, KCNJ13, MAP1S, PSEN2, KCTD16, C11orf58, TRPV1, CCNL1, ZBTB46, LUC7L, PPM1B, ZSCAN21, CASP4, MTFR1L, ZNHIT1, GSAP, SAFB, FCGR3A, AARS2, MAD2L2, EVL

Column: ART-78-1961-s001.pdf-158-MEX3B
Genes (54): ITIH4, ZNF597, PELO, KIF5B, CENPM, TASP1, TBCC, IFT74, DMWD, SCART1, RAB31, HTD2, ZNF287, TXNRD3, MPHOSPH8, GAPVD1, SCGB3A1, ADORA1, PFN1, ABCC5, UTP25, TBCK, SMARCAL1, RNF8, BKGD, MTCL3, RGS12, FRG1, TST, H3-7, NKX3-1, HMBOX1, PPTC7, TRMT1L, CLEC4E, PHF11, TYW5, ICOSLG, RBPJ, CSPP1, SPTBN1, AIDA, RPL6, TARBP1, CHMP4C, SMN1, AKAP13, MYH9, ARFIP2, ABCG1, CCNT2, SLC29A2, NEXN, WDFY1

Column: ART-78-1961-s001.pdf-159-TOP2B
Genes (56): CACNA1I, LYPLA2, ALDH16A1, PSAT1, TBC1D32, TMEM200B, OR2C3, MANEAL, PSMD13, INTS15, FBXL3, C1D, AKT1, SYCE1L, ZNF699, HIRIP3, CEBPZ, IL12RB2, ARID1B, MFSD2A, NBEAL2, CLEC4C, PPP3CB, SPIRE2, PXN, NPIPA5, DTD1, SNCA, ACE, PLXNA4, SNRPA, LAMTOR2, AP5M1, ARVCF, POU6F1, SIAH1, INPP5E, PWWP2B, ASF1B, USP14, EGR1, GPATCH1, TRIM26, MAP1LC3B2, SBSPON, SOAT1, PRKAA2, NAA80, TTC33, UNG, FBXW11, SMARCD2, ASAP1, ZNF830, AGPS, VCPIP1

Column: ART-78-1961-s001.pdf-160-ENSG0000028
Genes (58): ADGRL1, TOLLIP, TMEM67, PDP2, SNRPB, PCMT1, ARPC1B, PDSS1, GSDMB, PRR5L, DIP2C, C6orf89, COQ8B, PROSER3, OS9, ZNF554, PARP12, TGFBI, SP1, FAM120C, BICC1, SMARCC2, MSANTD2, ANAPC4, ELF2, TLK2, FBXL15, ZNF141, USP21, LHFPL6, ATP2A2, MBNL1, MPLKIP, RTL10, ARMCX5, GTF3C2, CIDEB, UQCRFS1, ACVR2B, ACKR3, PPM1L, CCNL2, GARIN4, YWHAE, MAP2K1, MYDGF, LIMS3, DICER1, THOC5, MICOS10, RPL27A, TRAPPC3, IRAG2, TESPA1, ZNF532, SLC16A4, FAM228B, COQ5

Column: ART-78-1961-s001.pdf-161-FNDC10
Genes (50): KRABD2, EMC2, SLC38A10, APOBEC3H, SENP6, RLIG1, UTRN, TBC1D23, AKAP11, LAS1L, PLXDC1, SLIRP, INTS7, VTA1, WSB1, MX2, CMC1, VPS33A, ITPRIP, CPAP, TRIM45, CEP85L, TMEM51, NEB, RBM7, NUP98, ZNF572, MRPL23, ATP6V0D1, CUEDC1, EXTL2, NME1, SLC12A2, PLD2, TFPT, NUDT15, COQ10B, EIF5A, MSN, RTL6, CEP120, CHRNA7, IDH2, LONRF3, SUCLG1, DRC12, ZC3H12C, DRC10, ITGA6, IDO2

Column: ART-78-1961-s001.pdf-162-POC1A
Genes (53): ADISSP, ST7, WDR75, WDR74, SLC39A10, TRIR, NUDT4B, RPN2, STK36, CD8B2, PCYOX1, ZNF570, NR4A1, ATL3, RPL36, EMB, NRDC, METTL5, ASCL2, PKN2, SIK3, CBFB, EIF4E3, CCDC9B, MAGOH, ZNF528, NFKBIA, DBP, GDAP1, SECISBP2, SPRY2, HES1, MBOAT1, MCM3, NPAT, MLLT6, MTCH2, H4C12, POP1, TEC, PRKRA, POLR1G, SLC25A42, DNAJC8, NR2C2AP, ZNF248, NOSIP, MEAK7, ZGRF1, PTAR1, VPS26C, HAL, ADA

Column: ART-78-1961-s001.pdf-163-CYP20A1
Genes (50): ADIRF, TNKS2, METTL4, NGFR, SERPINA1, ZNG1A, FLNB, IFI30, SYCP2, DCTN2, COIL, SELENOS, ATP5PF, DNAAF9, SRSF11, CFD, CDC42, TGIF2, LGALS9, CALD1, TLE3, GPATCH4, ERCC3, TSEN34, SCFD1, AVPR2, HCFC2, SUN2, SEC23IP, NRAS, COX4I1, C1QTNF6, ZNF780A, GPRASP1, ZNF618, B3GALT9, DRC3, PGGHG, PIAS4, EVI2A, ULK3, DAXX, NARS1, UQCR10, BTAF1, LYNX1, POLR2H, EPHX2, ICE2, ZNF420

Column: ART-78-1961-s001.pdf-164-ENSG0000027
Genes (48): CORO6, TPX2, SP6, RFPL2, DYNLRB1, RNLS, FAM114A2, FBXL17, RPS25, GTF2H5, P2RY14, CCNG2, LTAP1, MRPL17, WDR19, LMNA, NRBF2, ZNF69, PPM1N, KIF9, TNRC6C, PARP3, CCDC77, RRAD, SLC39A4, PRRG2, H2AX, SGO2, MTMR9, PIGBOS1, RAB18, SNRNP27, TENT5A, ARL5B, UQCC6, SYT15B, PRCC, VPS25, PGAP1, LYNX1-SLURP2, FAAP24, SERPINH1, ZNF839, UBQLN4, TRIM34, CMTM4, TLE5, GSTK1

Column: ART-78-1961-s001.pdf-166-C1RL
Genes (59): SRI, RNASE1, HMGN1, APOL4, SAXO6, STX1A, SH2D4A, PLAC8, S100A8, LTA4H, FZD5, PTPRO, IFI27, SPRY1, UBE2J1, PTPRJ, C2, SIAE, UBE2D1, CCDC170, RAB13, TTPAL, SLC2A4RG, GPRIN3, KREMEN1, KIFC3, LOXL1, ALPK1, PNP, IL1R2, KCNMB4, TTC9C, TMEM150A, CST7, CCDC50, SORT1, ANKRD28, CD180, SMIM10, PNPLA8, ANOS1, SMAD1, DRAM1, FLVCR2, IQCN, IL10RB, TPST1, STX5, RNASE3, LIMK2, DDX20, TNFRSF1A, SWAP70, PAQR7, LAIR1, GBP1, CR1, NFE2L1, TNFAIP6

Column: ART-78-1961-s001.pdf-167-OTUD1
Genes (59): DUSP3, SLC35F6, DDX10, PPM1L, NHS, CD274, F13A1, SOCS3, CDK5, SULF2, PLIN3, RAB5A, RAB11FIP5, SEC24A, IL7, SLC31A2, KAT2A, GNG10, RHOH, SRSF8, FANCD2, CD63, GRB10, LSM4, ZSCAN12, SLC9A9, SEZ6L, TIFA, ZBTB6, SFT2D2, FOSL1, GNA15, SRGAP1, PTGR1, FIZ1, MARCHF3, SCARB1, DYSF, GBP5, PDIK1L, PSMC6, VAMP5, PCLAF, COA6, PLCB1, AKAP9, SGCB, DNAJA1, RNF185, ELK3, PSMC2, CANX, EGR2, ATG3, CRPPA, CHMP5, GLUL, FSIP1, ACAP2

Column: ART-78-1961-s001.pdf-168-GPX3
Genes (63): DGKD, H2AX, OSBPL1A, STBD1, VPS4B, FKBP5, ALKBH2, RAB8B, RPLP2, GPR84, IL10RA, GARIN4, HDAC7, P2RY12, MARCHF5, DST, CHCHD10, CXCL3, TIMM17A, RAB10, BIN3, ARL4C, LILRB4, TRIM21, LYAR, TSPAN5, BATF2, ATP2B1, RAB39A, NCKAP1L, SBNO2, ENDOV, CDK5R1, DNAJC10, VMP1, RPS12, DNAAF1, PLEKHF1, GKAP1, APOO, LTBR, SLC17A9, MFGE8, PLLP, P2RY1, STOM, CDK5RAP2, CAPZA1, CHML, COPG1, UTP11, RIT1, MYOF, VTI1B, SMC5, LY96, ZDHHC1, ARID5B, SVIP, POLR3B, PEX14, NFAT5, TCEAL4

Column: ART-78-1961-s001.pdf-169-ZXDC
Genes (60): PARP9, FAM135A, SUSD3, ABRAXAS1, MTF1, BAIAP2, LRRC8C, FN1, ALAS1, CDS2, HAPLN3, ST13, PEBP1, CCR2, PTPN4, CEP128, CD101, ZNF827, ARL8B, CCL3, CXCL10, HK3, LRRN3, TCP11L2, CLK4, CLEC2D, S100A9, TNFSF10, CCND2, DPEP2, SHISA4, ABHD2, ASGR2, CIBAR1, TAF6L, PPM1F, RFXANK, RPL36A, NRN1, IGFBP7, IBA57, ZMYND11, SLC26A8, CACNB2, ANXA2R, CD69, APOBEC3C, GIMAP7, EAF1, KLF6, GCLM, TCF4, ODF2, GK, SLC7A5, CD82, POMP, CX3CR1, SARAF, LPIN2

Column: ART-78-1961-s001.pdf-170-SMPDL3A
Genes (61): VIPR1, PAIP2B, TOX4, SRF, GCNT1, AQP9, FERMT3, LMNB1, TMEM33, HIBADH, SMCO4, SPMIP1, PPP1R3B, OR4K2, COQ8A, TSTD1, ACOT13, PELI1, ATG10, BATF, RNF2, ADA, CRTAP, MPP7, SLC38A1, YIPF1, AREG, KLF1, NMT2, PLD4, NIBAN3, AK4, MOB1A, RPL12, SKI, TUBG2, ACACA, TAP1, COPZ2, CBX4, ATP6V1D, AFF3, MR1, STAC3, LAMB2, ARL4A, TIPE3, HTR7, BTG3, QPCTL, CTSA, RNASE2, TPPP3, ATP6V1E1, CRIPT, DSC2, CROCC, AIM2, TARS1, HEXIM1, TRIM25

Column: ART-78-1961-s001.pdf-171-RAB37
Genes (61): DAAM2, TRMT1, HTRA1, WLS, REV1, IGFBP2, SMIM35, NT5C2, ADCY3, JAK1, PPP1R3E, PCGF2, KCTD14, BCAT1, CCL4L2, IGF2BP3, JMJD6, GNS, ADORA3, AGFG1, RIDA, PPBP, ARHGAP31, MARCHF1, UBE2Z, FLOT1, NEK1, SLPI, BMAL2, MXI1, PATZ1, CSPP1, RPL13A, TOR4A, SQOR, PANX1, SRPK2, DNTTIP2, MPDU1, SDC4, PPOX, CXCR4, TMEM165, EPDR1, HIVEP2, ANXA8, ZNF358, EGR4, THOC1, ANXA4, MRTO4, ITGB7, RANBP9, URI1, GALNT4, VDR, MYNN, CD163, DHFR2, TNFAIP3, ORMDL2

Column: ART-78-1961-s001.pdf-172-ENSG0000028
Genes (58): LIG1, TRIM69, STAB1, CHUK, TROAP, UBFD1, SQLE, ZNF551, AMPH, PDCD1LG2, FCGR3B, UNC13B, SIN3B, RPL10, CXCL2, GIMAP5, CAMK1, PPARG, CRYBG1, TOP1, ARK2C, NYAP2, ARL11, WDR54, IDO1, SPN, SPNS3, SLAMF8, APOBEC3F, PDE3B, GSR, ZNF366, TNIP2, PLPP1, GOLGA6L4, BET1, TENT5A, DHCR24, PHF21A, SYTL3, ARPC5L, CARS1, PTTG1IP, MEGF6, GEMIN4, POP5, MAP3K1, PIGF, VTI1A, HDAC4, FBXO9, TMEM60, TBC1D22B, SLITRK4, TGM2, PRKAA1, EPN2, SNRPN

Column: ART-78-1961-s001.pdf-173-ACTR1B
Genes (62): PLIN5, CSNK1A1, EIF4E, ZNF296, PUS3, TAF11, CD1D, CCDC149, ANKRD34A, GRK5, ROBO1, CNIH4, PABPC1, DCUN1D4, PRRG2, HGSNAT, RNASEL, PRMT9, MIS12, URM1, AKT1, TSPAN16, EMP1, ME1, FAM174A, PLIN2, TNRC6C, ARHGAP32, PLA2G4B, MARCO, DTX4, ENPP2, LILRB1, GPANK1, H2AJ, ARHGAP18, RETREG1, TMEM106A, TSPAN14, CALM3, BACE1, CCDC86, ENO2, TSEN34, DDX28, BLOC1S6, GLDN, IFIH1, SLAMF6, CDYL2, SENP7, ACSBG1, HNRNPH1, MLXIPL, MLST8, ASB9, ENGASE, TTC3, LRPPRC, EIF3C, TOR1AIP1, WDR90

Column: ART-78-1961-s001.pdf-174-SLC35D2
Genes (55): CNFN, MKNK1, RNF10, NFATC2IP, SRD5A1, ACCS, TPM4, BPGM, RTN1, IL27, ASPH, EDEM2, ADAMTS5, CD1E, ZNF599, EIF3E, PGS1, RGS18, NLRC5, TNK1, MRPL22, THOP1, LPP, MTHFD2, RPL38, ARF6, SREBF2, ADGRA2, CAMK1D, ERLIN1, PHTF1, RCHY1, PLCG2, EEIG1, DLEU7, LAP3, HP, CETP, EPS8L1, OLFML2B, KCNAB1, TLN2, RPS21, ULBP2, ALG14, HNRNPR, CMTM4, ZNF185, MAGI3, ANKAR, TMEM140, ZNF207, TMEM127, TMEM51, TSLIG3A

Column: ART-78-1961-s001.pdf-175-ENSG0000023
Genes (57): TNFSF8, TMPRSS3, ASB1, TPCN2, IL21R, GPR42, CTSL, MCF2L, KCNMA1, GPR171, GAPDH, ETV7, PLEKHG4, ACP2, CLSTN3, UBAP1, SZRD1, FAS, ZBED3, MARCHF9, IL12RB2, CCDC14, MAPK14, SNX20, NDUFB3, FCGRT, PPP2CA, PAXX, ADGRG5, NAP1L1, MBNL1, NFE2, RPS6KA5, ZNF629, ZSWIM7, TMEM42, SLC25A45, HLX, OXSR1, NOB1, SEC31A, MAP1LC3A, GALC, BLOC1S1, TMEM223, EMC2, SMAP1, STON2, CHLSN, HBB, RRAGA, KCNE1, CLMB, CACNA2D3, KLHDC7B, BKGD, SH3PXD2B

Column: ART-78-1961-s001.pdf-176-PLEK
Genes (48): ANXA3, FCGR3A, USB1, THUMPD1, PLAA, CMTM5, CDKN1B, APOL3, ECI1, TRAPPC6A, SMIM15, EEPD1, CETN3, PLPPR2, DHX9, SULT1B1, MATCAP1, TBP, CASP5, MALSU1, GYG1, MAP3K6, NUS1, ACAP1, VAMP2, PHLDA1, CDC5L, ADM, PPIP5K1, CNTD1, TOPBP1, NTRK2, IRF7, RASSF1, SERPINB6, BCL2A1, ACTR3, H1-3, PHLDA2, GPER1, B4GALT3, RGS1, PITPNC1, CD72, AMPD3, DOK4, GAR1, USP48
